Paper: PMC8567312 (part 3 of 3)
Gene lists read by software from the paper's tables and supplementary files (Rummagene). Names were converted to human gene symbols, whatever the organism studied; row order is not kept.

Column: mmc2.xls-Tab_4-List_of_differentially_expressed_genes_conserved_between_mouse_and_human
Genes (55): ARHGEF28, LGALS3BP, RASA4, TBC1D8, SCN1B, IER3, SUN2, MAP3K8, ZC3H12A, ARMCX3, KLF13, CYTH1, SELE, IFI27, CLIC5, IRAK2, ITPR2, PER1, IQSEC2, PIK3IP1, SRGN, GBP2, PNRC1, HR, FAAH, CYTIP, ARHGAP8, NDRG1, RNF125, ANXA1, KLF9, HK3, OSM, GADD45B, SLC28A2, HIP1R, OPTN, ATF3, TNFAIP3, COL23A1, CCL4, CDKN1B, SETD7, CHST11, KCNA3, SMIM3, BCL6, IRS2, ZBTB4, NR4A2, VLDLR, DACH1, NR4A3, FBXO33, PDE4B

Column: mmc2.xls-Tab_4-Unnamed_1
Genes (62): KIF23, CENPF, DNMT3B, SKA2, EGFL7, DHCR24, UBE2C, SUV39H2, KIF15, ELOVL1, DDX3Y, IGF2BP1, CACYBP, CD33, IGSF10, PHGDH, HMMR, SELENOH, DYNLL1, STOML2, MYCN, ITGA4, AKAP12, TPX2, CENPE, CKAP5, UQCC2, NASP, AURKA, KIF20A, TTLL12, CBX5, NUTF2, DLK1, GINS2, COTL1, RGL1, MRPL19, KIF2C, SNRPC, LMNB1, ASPM, GIMAP8, CCNF, TNNI2, CHCHD1, DLAT, KIF22, FASTKD2, GTF2H3, BUB1B, LIN28B, CCNB1, PLK1, ENC1, RBP1, PLD4, TTLL4, HMGA1, HSPD1, APEX1, TOMM40
